Source: Rummagene, which extracts columns of genes from supplementary tables. Genes are given as human symbols even where the study used another organism, and not in the table's order.

Genes (74): ACLY, ANXA4, ARF6, BID, CALR, CASP1, CBR1, CCR1, CCR2, CD36, CD4, CD46, CD53, CD74, CD86, CEBPA, CKLF, CSTB, CTSH, CTSS, CXCL2, CYBB, CYSLTR1, FCER1G, FCN1, GCH1, GRN, HLA-B, HLA-DMB, HLA-DPA1, HLA-DPB1, HLA-DRA, IL17RA, IL22RA1, IL27, IRF5, ITGA5, JAML, KLF10, LAPTM5, LCP1, LIPA, LST1, LTA4H, LY86, MAGEB2, MAP2K1, MAP3K14, MAPK1, MPEG1, MYD88, NUBP1, PECAM1, POLR2A, PPIA, PRDX1, PRDX3, PSMB8, RAB3D, RELA, S100A11, S100A4, SAP130, SELPLG, SIRPA, SLC16A6, SYK, TLR8, TNFRSF14, TREX1, TXN, TYROBP, VAMP2, ZNF346
Column: 41467_2025_66092_MOESM3_ESM.xlsx-Supplementary_Data_1-Supplementary_Data_1_Overview_of_DEGs_in_PBMCs_as_identified_using_NanoString_nCounter; 41467_2025_66092_MOESM7_ESM.xlsx-Fig_4B-LogCounts_of_the_DEGs

Genes (765): A2M, ABCB1, ABCF1, ABL1, ADA, ADORA2A, AGK, AICDA, AIRE, AKT3, ALAS1, ALCAM, AMBP, AMMECR1L, ANP32B, ANXA1, APOE, APP, ARG1, ARG2, ATF1, ATF2, ATG10, ATG12, ATG16L1, ATG5, ATG7, ATM, AXL, BAGE, BATF, BAX, BCL10, BCL2, BCL2L1, BCL6, BID, BIRC5, BLK, BLNK, BMI1, BST1, BST2, BTK, BTLA, C1QA, C1QB, C1QBP, C1R, C1S, C2, C3, C3AR1, C4B, C4BPA, C5, C6, C7, C8A, C8B, C8G, C9, CAMP, CARD11, CARD9, CASP1, CASP10, CASP3, CASP8, CC2D1B, CCL1, CCL11, CCL13, CCL14, CCL15, CCL16, CCL17, CCL18, CCL19, CCL2, CCL20, CCL21, CCL22, CCL23, CCL24, CCL25, CCL26, CCL27, CCL28, CCL3, CCL3L1, CCL4, CCL5, CCL7, CCL8, CCND3, CCR1, CCR2, CCR3, CCR4, CCR5, CCR6, CCR7, CCR9, CCRL2, CD14, CD160, CD163, CD164, CD180, CD19, CD1A, CD1B, CD1C, CD1D, CD1E, CD2, CD200, CD207, CD209, CD22, CD24, CD244, CD247, CD27, CD274, CD276, CD28, CD33, CD34, CD36, CD37, CD38, CD3D, CD3E, CD3G, CD4, CD40, CD40LG, CD44, CD46, CD47, CD48, CD5, CD53, CD55, CD58, CD59, CD6, CD63, CD68, CD7, CD70, CD74, CD79A, CD79B, CD80, CD81, CD83, CD84, CD86, CD8A, CD8B, CD9, CD96, CD99, CDH1, CDH5, CDK1, CDKN1A, CEACAM1, CEACAM6, CEACAM8, CEBPB, CFB, CFD, CFI, CFP, CHIT1, CHUK, CKLF, CLEC4A, CLEC4C, CLEC5A, CLEC6A, CLEC7A, CLU, CMA1, CMKLR1, CNOT10, CNOT4, COG7, COL3A1, COLEC12, CR1, CR2, CREB1, CREB5, CREBBP, CRP, CSF1, CSF1R, CSF2, CSF2RB, CSF3, CSF3R, CT45A1, CTAG1B, CTAGE1, CTCFL, CTLA4, CTSG, CTSH, CTSL, CTSS, CTSW, CX3CL1, CX3CR1, CXCL1, CXCL10, CXCL11, CXCL12, CXCL13, CXCL14, CXCL16, CXCL2, CXCL3, CXCL5, CXCL6, CXCL8, CXCL9, CXCR1, CXCR2, CXCR3, CXCR4, CXCR5, CXCR6, CYBB, CYFIP2, CYLD, DDX43, DDX50, DEFB1, DHX16, DMBT1, DNAJC14, DOCK9, DPP4, DUSP4, DUSP6, EBI3, ECSIT, EDC3, EGR1, EGR2, EIF2B4, ELANE, ELK1, ENG, ENTPD1, EOMES, EP300, EPCAM, ERCC3, ETS1, EWSR1, F12, F13A1, F2RL1, FADD, FAS, FCER1A, FCER1G, FCER2, FCF1, FCGR1A, FCGR2A, FCGR2B, FCGR3A, FEZ1, FLT3, FLT3LG, FN1, FOS, FOXJ1, FOXP3, FPR2, FUT5, FUT7, FYN, G6PD, GAGE1, GATA3, GNLY, GPATCH3, GPI, GTF3C1, GUSB, GZMA, GZMB, GZMH, GZMK, GZMM, HAMP, HAVCR2, HCK, HDAC3, HLA-A, HLA-B, HLA-C, HLA-DMA, HLA-DMB, HLA-DOB, HLA-DPA1, HLA-DPB1, HLA-DQA1, HLA-DQB1, HLA-DRA, HLA-DRB3, HLA-DRB4, HLA-E, HLA-G, HMGB1, HPRT1, HRAS, HSD11B1, ICAM1, ICAM2, ICAM3, ICAM4, ICOS, ICOSLG, IDO1, IFI16, IFI27, IFI35, IFIH1, IFIT1, IFIT2, IFITM1, IFITM2, IFNA1, IFNA17, IFNA2, IFNA7, IFNA8, IFNAR1, IFNAR2, IFNB1, IFNG, IFNGR1, IFNL1, IFNL2, IGF1R, IGF2R, IGLL1, IKBKB, IKBKE, IKBKG, IL10, IL10RA, IL11, IL11RA, IL12A, IL12B, IL12RB1, IL12RB2, IL13, IL13RA1, IL13RA2, IL15, IL15RA, IL16, IL17A, IL17B, IL17F, IL17RA, IL17RB, IL18, IL18R1, IL18RAP, IL19, IL1A, IL1B, IL1R1, IL1R2, IL1RAP, IL1RAPL2, IL1RN, IL2, IL21, IL21R, IL22, IL22RA1, IL22RA2, IL23A, IL23R, IL24, IL25, IL26, IL27, IL2RA, IL2RB, IL2RG, IL3, IL32, IL33R, IL34, IL36R, IL3RA, IL4, IL4R, IL5, IL5RA, IL6, IL6R, IL6ST, IL7, IL7R, IL9, ILF3, INPP5D, IRAK1, IRAK2, IRAK4, IRF1, IRF2, IRF3, IRF4, IRF5, IRF7, IRF8, IRGM, ISG15, ISG20, ITCH, ITGA1, ITGA2, ITGA2B, ITGA4, ITGA5, ITGA6, ITGAE, ITGAL, ITGAM, ITGAX, ITGB1, ITGB2, ITGB3, ITGB4, ITK, JAK1, JAK2, JAK3, JAM3, JAML, KIR3DL1, KIR3DL2, KIR3DL3, KIT, KLRB1, KLRC1, KLRC2, KLRD1, KLRF1, KLRG1, KLRK1, LAG3, LAIR2, LAMP1, LAMP2, LAMP3, LBP, LCK, LCN2, LCP1, LGALS3, LIF, LILRA1, LILRA4, LILRA5, LILRB1, LILRB2, LILRB3, LRP1, LRRN3, LTA, LTB, LTBR, LTF, LTK, LY86, LY9, LY96, LYN, MAF, MAGEA1, MAGEA12, MAGEA3, MAGEA4, MAGEB2, MAGEC1, MAGEC2, MAP2K1, MAP2K2, MAP2K4, MAP3K1, MAP3K5, MAP3K7, MAP4K2, MAPK1, MAPK11, MAPK14, MAPK3, MAPK8, MAPKAPK2, MARCO, MASP1, MASP2, MAVS, MBL2, MCAM, MEF2C, MEFV, MERTK, MFGE8, MICA, MICB, MIF, MME, MNX1, MPPED1, MR1, MRC1, MRPS5, MS4A1, MS4A2, MSR1, MST1R, MTMR14, MUC1, MX1, MYD88, NCAM1, NCF4, NCR1, NEFL, NFATC1, NFATC2, NFATC3, NFATC4, NFKB1, NFKB2, NFKBIA, NLRC5, NLRP3, NOD1, NOD2, NOL7, NOS2, NOTCH1, NRP1, NT5E, NUBP1, NUP107, OAS3, OSM, PASD1, PAX5, PBK, PDCD1, PDCD1LG2, PDGFC, PDGFRB, PECAM1, PIK3CD, PIK3CG, PIN1, PLA2G1B, PLA2G6, PLAU, PLAUR, PMCH, PNMA1, POLR1G, POLR2A, POU2AF1, POU2F2, PPARG, PPBP, PPIA, PRAME, PRF1, PRG2, PRKCD, PRKCE, PRM1, PRPF38A, PSEN1, PSEN2, PSMB10, PSMB7, PSMB8, PSMB9, PSMD7, PTGDR2, PTGS2, PTPRC, PVR, PYCARD, RAG1, REL, RELA, RELB, REPS1, RIGI, RIPK2, ROPN1, RORA, RORC, RPS6, RRAD, RUNX1, RUNX3, S100A12, S100A7, S100A8, S100B, SAA1, SAP130, SBNO2, SDHA, SELE, SELL, SELPLG, SEMG1, SERPINB2, SERPING1, SF3A3, SH2B2, SH2D1A, SH2D1B, SIGIRR, SIGLEC1, SLAMF1, SLAMF6, SLAMF7, SLC11A1, SMAD2, SMAD3, SMPD3, SOCS1, SPA17, SPACA3, SPANXB1, SPINK5, SPN, SPO11, SPP1, SSX1, SSX4, ST6GAL1, STAT1, STAT2, STAT3, STAT4, STAT5B, STAT6, SYCP1, SYK, SYT17, TAB1, TAL1, TANK, TAP1, TAP2, TAPBP, TARP, TBK1, TBP, TBX21, TCF7, TFE3, TFEB, TFRC, TGFB1, TGFB2, THBD, THBS1, THY1, TICAM1, TICAM2, TIGIT, TIRAP, TLK2, TLR1, TLR10, TLR2, TLR3, TLR4, TLR5, TLR6, TLR7, TLR8, TLR9, TMEFF2, TMUB2, TNF, TNFAIP3, TNFRSF10B, TNFRSF10C, TNFRSF11A, TNFRSF11B, TNFRSF12A, TNFRSF13B, TNFRSF13C, TNFRSF14, TNFRSF17, TNFRSF18, TNFRSF1A, TNFRSF1B, TNFRSF4, TNFRSF8, TNFRSF9, TNFSF10, TNFSF11, TNFSF12, TNFSF13, TNFSF13B, TNFSF14, TNFSF15, TNFSF18, TNFSF4, TNFSF8, TOLLIP, TP53, TPSAB1, TPTE, TRAF2, TRAF3, TRAF6, TREM1, TREM2, TRIM39, TTK, TUBB, TXK, TXNIP, TYK2, UBC, ULBP2, USP39, USP9Y, VCAM1, VEGFA, VEGFC, XCL2, XCR1, YTHDF2, ZAP70, ZC3H14, ZKSCAN5, ZNF143, ZNF205, ZNF346
Column: 41467_2025_66092_MOESM4_ESM.xlsx-PanCancer_Panel-Supplementary_Data_2_Overview_of_NanoString_probe_sequences

Genes (769): ABCC8, ABCF1, ACAD10, ACLY, ACOD1, ACOT1, ACOT11, ACOX1, ADAM19, ADAM8, ADAMTS1, ADAMTS12, ADAMTS14, ADAMTS17, ADAMTS2, ADAMTS3, ADAMTS4, ADAMTS9, ADCYAP1R1, ADGRE1, ADGRE5, ADORA2A, ADORA3, AGK, AIF1, AKAP13, ALAS1, ALCAM, ALOX15, ALOX5, ALOX5AP, AMMECR1L, ANGPT1, ANGPT2, ANOS1, ANXA1, ANXA4, AOAH, APOE, AREG, ARF6, ARG1, ARHGEF28, ARHGEF6, ARMC1, ATF3, B4GALT4, BATF, BATF3, BCL10, BCL2, BCL6, BID, BIRC2, BIRC3, BIRC5, BMP6, BMP8A, BTG2, BTK, BTLA, C1QA, C1QB, C1QC, C3, C3AR1, C4A, C5, C5AR1, CALR, CAMP, CASP1, CASP10, CASP5, CASP7, CAV1, CBR1, CC2D1B, CCL1, CCL11, CCL13, CCL14, CCL15, CCL16, CCL17, CCL18, CCL19, CCL2, CCL20, CCL21, CCL22, CCL23, CCL24, CCL25, CCL26, CCL27, CCL28, CCL3, CCL3L1, CCL4, CCL5, CCL7, CCL8, CCN1, CCN2, CCNB2, CCR1, CCR2, CCR3, CCR4, CCR5, CCR6, CCR7, CCR8, CCR9, CCRL2, CD14, CD151, CD163, CD180, CD1A, CD1B, CD1C, CD1E, CD209, CD244, CD247, CD27, CD274, CD276, CD28, CD34, CD36, CD38, CD40, CD40LG, CD44, CD47, CD68, CD69, CD70, CD74, CD80, CD83, CD84, CD86, CD99, CDC20, CDH1, CDH11, CDH13, CDH2, CDH4, CDH5, CDKN1A, CEACAM1, CEACAM8, CEBPA, CEBPB, CEBPD, CEBPG, CETP, CLC, CLDN1, CLEC1B, CLEC5A, CLEC7A, CLEC9A, CLIC4, CMA1, CNKSR1, CNN2, CNOT10, CNOT4, COASY, COG7, COL10A1, COL11A1, COL12A1, COL14A1, COL15A1, COL17A1, COL1A2, COL3A1, COL4A1, COL4A2, CPA3, CRABP2, CREM, CRIP1, CSF1, CSF1R, CSF2, CSF2RA, CSF3, CSF3R, CSTB, CTLA4, CTNNB1, CTSA, CTSD, CTSG, CTSL, CTSS, CTTNBP2, CX3CL1, CX3CR1, CXCL1, CXCL10, CXCL11, CXCL12, CXCL13, CXCL14, CXCL16, CXCL2, CXCL3, CXCL5, CXCL6, CXCL8, CXCL9, CXCR1, CXCR2, CXCR3, CXCR4, CXCR5, CXCR6, CYBB, CYP1B1, CYP3A4, CYSLTR1, CYTIP, DAGLB, DAXX, DDR2, DDX50, DES, DHRS3, DHX16, DNAJB6, DNAJC14, DPP4, DUSP1, DUSP2, DUSP6, EDC3, EDN1, EGF, EGR2, EGR3, EIF2B4, EIF4EBP2, ELANE, ELL2, ELOVL6, EMP1, EN1, ENC1, ENPEP, ENPP2, EPHB6, EPX, ERCC1, ERCC3, ERG, ETS1, F11R, FABP4, FADD, FAF1, FAS, FASN, FBP1, FBXL7, FCAR, FCER1A, FCER2, FCF1, FCGR1A, FCGR2A, FCGR2B, FCGR3A, FCN1, FEM1C, FGF10, FGF18, FGF2, FGF7, FGFR1, FLNB, FLRT2, FLT1, FLT3, FN1, FOSB, FOSL1, FPR1, FPR2, FPR3, FSCN1, FURIN, FUT4, FYN, FZD4, FZD6, FZD9, G6PD, GADD45B, GATA1, GATA2, GATA3, GATA6, GCH1, GEM, GK5, GLG1, GNAI3, GOLIM4, GPATCH3, GPR183, GPR65, GRN, GSN, GTF2H2, GUSB, GZMA, H1-2, H2AC18, HAVCR1, HAVCR2, HBEGF, HDAC3, HDAC5, HDAC6, HDC, HES1, HES4, HGF, HIF1A, HIP1R, HIVEP1, HLA-DMA, HLA-DMB, HLA-DOB, HLA-DPA1, HLA-DPB1, HLA-DQA1, HLA-DQB1, HLA-DRA, HLA-DRB3, HMGB1, HNF1B, HOXD4, HPGD, HPGDS, HPRT1, HRAS, HSPG2, ICAM1, ICOS, ICOSLG, ID1, ID2, ID3, IDO1, IDO2, IER3, IFIT1, IFNA2, IFNAR1, IFNAR2, IFNB1, IFNG, IFNGR1, IGF1, IGF2, IKBKE, IKZF1, IL10, IL10RA, IL12A, IL12B, IL13, IL15, IL15RA, IL17RA, IL18, IL18R1, IL1A, IL1B, IL1R1, IL1R2, IL1RAP, IL1RN, IL2, IL21R, IL22, IL23A, IL25, IL27, IL27RA, IL3, IL33, IL33R, IL3RA, IL4, IL4I1, IL4R, IL5, IL5RA, IL6, IL6R, IL9, INSIG1, INSR, IRF1, IRF2, IRF3, IRF4, IRF5, IRF7, IRF8, ISG15, ITGA4, ITGA5, ITGAL, ITGAM, ITGAX, ITGB1, ITGB2, ITGB7, JAG1, JAK3, JAML, JUN, KALRN, KCNAB1, KIAA1671, KIF20A, KIT, KITLG, KLF10, KLF4, KLK3, KLRK1, KRABD3, LAG3, LAMB2, LAMB3, LAMP3, LAPTM5, LAT, LAT2, LDLR, LGALS3, LIF, LIPA, LOXL2, LPL, LRP5, LRP6, LST1, LTA, LTA4H, LTB, LTB4R, LTB4R2, MAFB, MAFF, MALT1, MAN2B1, MAP2K1, MAP2K2, MAP2K3, MAP2K4, MAP3K14, MAP3K4, MAPK11, MAPK12, MAPK13, MAPK14, MARCKSL1, MARCO, MCM5, MERTK, MET, MIF, MMP1, MMP10, MMP12, MMP13, MMP19, MMP8, MMP9, MOB3C, MOK, MPEG1, MPO, MRC1, MRC2, MRPS5, MS4A1, MS4A2, MSC, MSH2, MTMR14, MX1, MX2, MYC, MYD88, MYH4, MYOD1, NAMPT, NCF2, NCOR1, NDC80, NDUFA7, NECTIN1, NECTIN2, NFATC1, NFATC2, NFIL3, NFKB1, NFKBIA, NFKBIE, NFKBIZ, NFYC, NGF, NKG7, NLRP3, NMB, NOD1, NOD2, NOL7, NOS2, NOX1, NOX3, NOX4, NR1H3, NR2F6, NR4A1, NR4A2, NRIP3, NUBP1, OLR1, OSCAR, OSM, P2RX1, PBX1, PBX3, PCLAF, PDCD1, PDCD1LG2, PDE4A, PDGFA, PDGFB, PDGFRA, PDZK1IP1, PELI1, PF4, PFDN6, PGGT1B, PGLYRP1, PHLDA2, PIK3CG, PIM2, PLAU, PLAUR, POLR1F, POLR2A, PPARG, PPIA, PRDX1, PRDX3, PRG2, PRG3, PRKCA, PRKCI, PROK2, PROS1, PRPF38A, PRRX1, PSMB8, PSMB9, PSME2, PTAFR, PTGDR, PTGDR2, PTGDS, PTGER2, PTGS1, PTGS2, PTPN14, PTPRB, PTPRC, PTPRK, PTX3, PYCARD, RAB20, RAB3D, RAD51, RAF1, RAPGEF4, RASAL1, RASGRF2, RBP1, RETNLB, RGL1, RGS1, RGS16, RGS6, RHOC, RHOG, RHOJ, RICTOR, RIN2, RIPK2, RNASE2, RNASE3, RND3, ROS1, RUNX2, S100A10, S100A11, S100A4, S100A8, S100A9, S1PR1, SAA1, SAP130, SCIN, SDHA, SELE, SELL, SELP, SELPLG, SEMA4A, SEMA4B, SEMA5A, SEMA6D, SERINC2, SERPINB2, SERPINB6, SERPINB7, SERPINB9, SERPINE1, SERPINE3, SESN1, SF3A3, SFRP4, SGPP1, SIGLEC1, SIGLEC5, SIRPA, SKI, SKIL, SLC16A6, SMAD1, SMAD2, SMAD7, SMARCD3, SOCS1, SOCS2, SOCS3, SP4, SPHK1, SPRY2, SPTBN1, SQSTM1, STAB1, STAT1, STAT3, STAT4, STAT5A, STAT5B, STAT6, STING1, STK17A, SYK, TAP1, TAP2, TAPBP, TBP, TEK, TEP1, TERF2IP, TFCP2, TGFA, TGFB1, TGFBR3, TGM2, THBD, TIGIT, TIMD4, TIMP3, TLK2, TLR1, TLR10, TLR2, TLR3, TLR4, TLR5, TLR6, TLR7, TLR8, TLR9, TM7SF3, TMUB2, TNC, TNF, TNFAIP3, TNFAIP6, TNFAIP8, TNFRSF11A, TNFRSF12A, TNFRSF14, TNFRSF1A, TNFRSF1B, TNFRSF4, TNFRSF8, TNFRSF9, TNFSF10, TNFSF4, TNFSF9, TOP2A, TPSAB1, TRAF1, TRAF2, TRAF6, TRAFD1, TREM1, TREM2, TREX1, TRIM39, TRIM9, TSPAN7, TSPAN8, TTK, TUBA1A, TUBA4A, TUBB, TXN, TXNDC16, TYROBP, USP18, USP39, VAMP2, VASP, VAV1, VAV2, VCAM1, VEGFA, VEGFC, VRK2, VSIR, VTCN1, VWA5A, WAS, XCR1, YAP1, YES1, ZC3H14, ZFP92, ZKSCAN5, ZMPSTE24, ZNF143, ZNF148, ZNF346, ZNF77, ZNRF2
Column: 41467_2025_66092_MOESM4_ESM.xlsx-Myeloid_Panel-Supplementary_Data_2_Overview_of_NanoString_probe_sequences

Paper: PMC12663259
